Paper: PMC9485890
Gene lists read by software from the paper's tables and supplementary files (Rummagene). Names were converted to human gene symbols, whatever the organism studied; row order is not kept.

Column: Table2.XLSX-Sheet1-SF
Caption: Click here for additional data file
Genes (16): CELF2, FMR1, HNRNPA3, HNRNPF, HNRNPH1, HNRNPU, KHSRP, PCBP1, QKI, RBFOX2, RBM25, RBMX, SF3B1, SRRM1, SRSF10, TIA1

Column: Table1.XLSX-string_interactions-node1
Caption: Click here for additional data file
Genes (1369): AAK1, AAMDC, AAMP, ABCA2, ABCB6, ABHD14B, ABI2, ABLIM2, ACAA2, ACAD9, ACADM, ACBD4, ACIN1, ACLY, ACO1, ACO2, ACOT11, ACOT7, ACOT9, ACOX1, ACP5, ACSF2, ACSM3, ACTG2, ACTL6A, ACTR10, ACTR3B, ACYP2, ADAM28, ADAM8, ADAMTS4, ADD3, ADGRG1, ADH1B, ADH6, ADM, ADPGK, AFDN, AFMID, AK2, AKAP8L, AKT1, ALB, ALDH6A1, ALDH7A1, ALDOC, ALG3, ALKBH2, ALKBH4, AMD1, AMDHD2, AMN1, AMZ2, ANAPC11, ANG, ANGEL2, ANKH, ANKHD1, ANKMY1, ANKRD13A, ANKRD17, ANKRD36, ANKRD44, ANKS3, ANXA1, ANXA2, ANXA7, AOPEP, AP1M1, AP1S2, AP2A1, AP2M1, AP2S1, AP4M1, AP5Z1, API5, APOC1, APOC4, APOO, APTX, AQP1, AQP9, ARAF, ARCN1, AREL1, ARFGAP2, ARFIP1, ARFIP2, ARHGDIA, ARHGEF18, ARHGEF28, ARHGEF7, ARL2, ARL6IP4, ARMC5, ARMC6, ARRB2, ASB13, ASB8, ASCC1, ASCC2, ASGR1, ASPG, ASPH, ATE1, ATF2, ATG10, ATG16L1, ATG4A, ATG9A, ATL2, ATP5IF1, ATP5MC3, ATP5MF, ATP5PD, ATP6V0E1, ATP6V1H, ATP7B, ATP8B3, ATXN7L1, B4GALT1, B4GALT2, BAAT, BABAM1, BCAP29, BCAR3, BCAS3, BCCIP, BCHE, BCL7B, BCS1L, BIN3, BIRC2, BIRC5, BKGD, BLOC1S5, BLOC1S6, BLVRB, BMERB1, BMP1, BRD1, BRD9, BRF2, BRSK1, BSCL2, BTBD10, BTF3L4, BTN3A1, C17orf75, C1D, C1QTNF1, C1orf50, C4BPA, C4BPB, C6, CAB39, CACTIN, CAMK2G, CAMKK2, CAMTA1, CANT1, CAPNS1, CAPRIN1, CAPZA2, CARD14, CARD8, CARM1, CARS1, CASP10, CASP7, CASP9, CAST, CASZ1, CAV1, CBFB, CBR4, CBX2, CCAR2, CCDC106, CCDC180, CCDC25, CCDC32, CCDC57, CCDC85C, CCDC88A, CCDC88B, CCDC90B, CCL28, CCNC, CCND3, CCNG1, CCNG2, CCNJ, CCNL1, CCNL2, CCNT2, CCPG1, CD151, CD300A, CD36, CD37, CD3D, CD69, CD99, CDC14A, CDC16, CDC27, CDH23, CDK10, CDK11A, CDK14, CDK4, CDK5RAP1, CDK5RAP3, CDK7, CDK8, CDKN2A, CDV3, CENATAC, CENPN, CENPP, CEP57, CEP68, CEP76, CEP95, CERS5, CES1, CES3, CFAP20DC, CFAP36, CFHR2, CFHR3, CFHR4, CFI, CGGBP1, CGREF1, CGRRF1, CHCHD10, CHCHD3, CHCHD4, CHID1, CHMP4A, CHN2, CHRNB1, CHTF8, CIAO3, CINP, CISD2, CKAP2, CLBA1, CLCC1, CLDN5, CLDND1, CLEC16A, CLIC5, CLK2, CLK4, CLMN, CLNK, CLNS1A, CLU, CLUH, CMC2, CMPK1, CNBP, CNGA1, CNOT2, CNOT8, CNTNAP3, COA1, COASY, COCH, COL6A2, COMMD4, COMMD9, COMT, COPS3, COPS4, COPS7B, COPS9, COPZ1, COQ6, CORO1A, CORO1B, COX14, COX4I1, COX5A, COX6C, CPNE1, CPSF4, CREB3L4, CRELD1, CREM, CRHBP, CRTC2, CRTC3, CRYZ, CS, CSAD, CSDE1, CSNK1D, CSNK2A1, CTDSP1, CTDSPL2, CTIF, CTNNBL1, CTNS, CTPS2, CUL1, CUL4A, CX3CL1, CXCL12, CXXC1, CYB561D2, CYB5D2, CYBC1, CYLD, CYP2A6, CYP2B6, CYP2C8, CYP3A43, CYP3A5, CYRIB, CYTH1, DAB2, DALRD3, DAPK2, DBI, DBNL, DCAF11, DCAF13, DCDC2, DCLK1, DCTD, DCTN1, DCTN3, DCTN4, DCTN5, DCUN1D1, DDB2, DDX11, DDX19A, DDX31, DDX3X, DDX5, DDX52, DECR2, DEK, DENND2B, DENND2D, DEPDC5, DERL2, DGLUCY, DGUOK, DHODH, DHRS4L2, DHRS7B, DHX32, DHX38, DHX8, DIDO1, DIO1, DIP2A, DISC1, DLD, DLG1, DMD, DMPK, DMTN, DNAI4, DNAJC2, DNAJC7, DNASE1, DNASE1L3, DOK1, DONSON, DPH2, DPH6, DPM1, DPY19L4, DRAM2, DRAP1, DRC2, DRC4, DRC8, DRG2, DST, DTNB, DUSP11, DUSP22, DVL3, DYNC1I1, DYRK1A, DYRK1B, DZIP3, EAF1, ECE1, ECHDC1, ECSIT, EDEM1, EFTUD2, EIF2AK2, EIF4B, EIF4G1, EIF5A, EIF6, EIPR1, ELN, ELOC, ELP3, EML4, EMP3, ENAH, ENDOV, ENPP2, EPB41L1, EPB41L2, EPC1, EPDR1, EPOR, EPS15L1, ERBB2, ERCC1, ERI2, ERI3, ERMARD, ESAM, ETFBKMT, ETS1, ETV7, EVA1A, EVA1C, F7, FADS2, FADS3, FAHD1, FAM107B, FAM124B, FAM156B, FAM186B, FAM193B, FAM219B, FAM234A, FAM3A, FAM76B, FASTK, FASTKD2, FAXDC2, FBLN7, FBXL5, FBXO16, FBXO17, FBXO38, FBXO4, FBXO44, FBXW7, FDXR, FECH, FGA, FGFR4, FGL1, FHL2, FKBP7, FKBP9, FLAD1, FLI1, FLII, FLOT2, FMO3, FMR1, FNDC3A, FNTA, FNTB, FOLH1, FOSB, FOXA1, FOXP2, FUS, FXR1, FXYD2, FXYD5, FYTTD1, FZD6, G3BP1, G6PD, GABARAP, GABARAPL1, GADD45B, GALK2, GALM, GANAB, GAPVD1, GAS6, GATAD2A, GATM, GBGT1, GCFC2, GCLC, GDE1, GDI2, GDPD1, GEMIN2, GFM2, GGA1, GGA3, GGACT, GGNBP2, GGPS1, GGT1, GHR, GJD3, GLI3, GLRX, GLT8D1, GLYCTK, GMFG, GMPR2, GNB1, GNB5, GNG7, GNPTAB, GOLGA7, GOLGA8J, GOLGA8M, GOLIM4, GORASP1, GORASP2, GPAA1, GPBP1L1, GPNMB, GPR107, GPS2, GRAMD2B, GRB10, GRB7, GREB1, GRSF1, GSN, GSTM1, GSTO1, GTF2H2C, GTF2I, GTPBP8, GULP1, GUSB, GYPC, H2AJ, H6PD, HAAO, HACL1, HAO2, HARS1, HARS2, HAUS2, HAUS7, HAUS8, HCCS, HDAC11, HDDC3, HDGF, HECTD2, HERC2, HERC4, HERPUD1, HES4, HEXB, HFE, HINT1, HJV, HMGCL, HMGCR, HMGCS1, HNF1B, HNMT, HNRNPA1, HNRNPR, HPCAL1, HPD, HPGD, HPX, HSCB, HSD17B4, HSD17B6, HSD17B7, HSF1, HSPA9, HSPD1, HTATSF1, HVCN1, HYAL1, HYAL3, HYOU1, ICA1L, ICAM2, ICMT, IDH3B, IER3IP1, IFI16, IFITM1, IFNLR1, IFRD1, IFT172, IFT43, IFT56, IFT88, IFTAP, IGF2, IGHMBP2, IL1R2, IL1RAP, IL4R, IL7, IMMP1L, IMMT, IMPA2, INPP1, INPP5A, INPPL1, INTS10, INTS4, INTS7, IP6K2, IQCK, IQGAP2, IQGAP3, IRF3, IST1, ISYNA1, ITFG1, ITIH2, ITIH4, ITM2C, JAK3, JRKL, KANK1, KANSL1, KANSL3, KARS1, KAT5, KCNH6, KDM1B, KDM2B, KIAA0930, KIAA1217, KIAA1328, KIDINS220, KIF12, KIF27, KIF9, KIFC2, KIFC3, KLC2, KLC4, KLF6, KLHDC4, KLHL12, KLHL7, KLHL8, KMT2E, KRI1, KTN1, KYAT3, KYNU, LAMA5, LAMTOR1, LARGE1, LARP4, LARP7, LATS1, LBR, LDAH, LDB2, LDLR, LETMD1, LGALS8, LIMA1, LIMS1, LIMS2, LIPT1, LMAN2L, LONP1, LRRC23, LRRC25, LRRC37A, LRRC37A3, LRRFIP1, LRRFIP2, LRTOMT, LSG1, LTBP1, LTO1, LUC7L, LUC7L2, LY6E, LYN, LYRM2, LYRM4, LYRM9, LYSMD1, MACROD2, MACROH2A1, MAD2L1BP, MAEA, MAF1, MAGOHB, MAP1LC3B, MAP2K6, MAP3K11, MAP3K13, MAP3K4, MAP3K8, MAP4K2, MAP4K3, MAP4K4, MAPDA, MAPKAP1, MARF1, MARK2, MASP1, MAST4, MAVS, MBD1, MBNL1, MBP, MCF2L, MCRS1, MCTP2, MDM2, MEAF6, MED15, MED16, MEPCE, MEST, METTL13, METTL23, METTL5, MFN2, MFSD1, MFSD11, MGST1, MICAL2, MICAL3, MICU1, MID1, MIER1, MINDY1, MIX23, MKNK1, MLH1, MLPH, MLST8, MMAB, MOCS2, MOGS, MOK, MON1B, MON2, MORF4L2, MPG, MPP1, MPRIP, MPST, MPV17, MRAS, MRE11, MRM2, MRNIP, MRPL11, MRPL42, MRPL48, MRPL50, MRPL52, MRPS22, MRPS24, MRPS27, MRPS28, MSI2, MSTO1, MT1A, MT1E, MTF2, MTG2, MTIF2, MTMR1, MTMR10, MTMR14, MTUS1, MUC20, MVB12A, MVK, MXRA7, MYADM, MYEF2, MYH9, MYO15A, MYO16, MYO1B, MYOF, MYRIP, NAA50, NAA60, NAB1, NABP1, NACA, NADK, NAE1, NAGA, NAGPA, NARF, NAT9, NBPF15, NCAPG2, NCK1, NDRG1, NDUFAF3, NDUFAF7, NDUFB5, NDUFB8, NDUFS1, NDUFV1, NECTIN1, NEDD1, NEDD4L, NEDD9, NEK10, NEK4, NEO1, NF2, NFASC, NFATC2IP, NFATC4, NFIA, NFIX, NFKB1, NHSL1, NIF3L1, NIN, NIPA2, NKAPD1, NME4, NME6, NMNAT3, NNT, NOB1, NOL3, NOL6, NOP16, NOP2, NOSIP, NOXA1, NPEPPS, NPL, NPRL2, NR1H2, NR1H3, NR1H4, NR2C1, NR2C2AP, NR3C1, NREP, NRP1, NSMCE4A, NSRP1, NT5E, NTMT1, NUBP2, NUDT12, NUDT14, NUMB, NUP107, NUP35, NUP43, NUP54, NUP85, NUSAP1, OAF, OAS2, OASL, OCIAD1, ODC1, OGDH, ORC4, OSBPL1A, OTUD4, OXNAD1, P4HA1, PAAF1, PABPC1, PABPC1L, PACRGL, PACS2, PACSIN3, PAF1, PAM, PAM16, PAOX, PAPOLA, PARP2, PARP3, PCBP2, PCDH1, PCID2, PCM1, PCNP, PCSK6, PDCD6, PDE12, PDHA1, PDK1, PDK3, PDLIM2, PDPK1, PDXDC1, PDXK, PDXP, PDZK1, PEAK1, PEDS1, PEPD, PEX1, PEX11B, PFDN1, PFDN5, PGAM5, PGAP2, PGM2, PHACTR1, PHETA1, PHGDH, PHKG2, PHYH, PI4KA, PICALM, PIDD1, PIEZO2, PIGA, PIGL, PIGO, PIGP, PIGU, PIK3R1, PIP4K2C, PITPNB, PITPNC1, PITPNM2, PITRM1, PIWIL4, PKM, PKP4, PLA1A, PLA2G15, PLA2G2A, PLCH2, PLD3, PLEKHM1, PLEKHO1, PLGLB1, PLRG1, PLS3, PLXNA4, PLXNB2, PMFBP1, PML, PNKD, PNPO, PNRC1, POFUT2, POGZ, POLE2, POLH, POLL, POLR1B, POLR1C, POLR2D, POLR2E, POLR2H, POR, PPA2, PPARG, PPFIBP1, PPIA, PPIL3, PPIL4, PPOX, PPP2R5C, PPP2R5D, PPP4R1, PPP4R3B, PPP6R2, PPP6R3, PRDM15, PRDX5, PREB, PRKAA1, PRKAG1, PRKAR1A, PRKCE, PRKD2, PRMT3, PRMT5, PRMT7, PRNP, PROZ, PRR11, PRRC2B, PRSS23, PSEN1, PSEN2, PSIP1, PSMB5, PTAR1, PTBP1, PTGER3, PTGES2, PTGR2, PTMA, PTPA, PTPN2, PTPRA, PTS, PUDP, PUS1, PUS10, PXMP2, PXN, PYGL, PYROXD1, QKI, QTMAN, QTRT1, RAB11FIP1, RAB29, RAB34, RAB35, RAB40B, RAB8A, RAD17, RAD51C, RAD9A, RAD9B, RALGDS, RANBP1, RANBP10, RANBP3, RAP1A, RAP1B, RAP1GAP, RAPGEF5, RARS1, RB1CC1, RBKS, RBM14, RBM15, RBM25, RBM26, RBM38, RBM4, RBM42, RBM5, RBMS1, RCE1, RCHY1, RCOR3, REEP5, RENBP, REPIN1, REPS1, RETREG3, RFX5, RFX7, RGS1, RGS12, RGS19, RHOA, RHPN2, RMP64, RNASET2, RNF111, RNF14, RNF167, RNF19A, RNF19B, RNF216, RNF4, RNF41, RNF43, RNF7, RNGTT, RNMT, RNPS1, RPL13, RPL21, RPL24, RPL31, RPL34, RPL8, RPLP0, RPS15A, RPS16, RPS20, RPS26, RPS3, RPS6KA3, RPS9, RRP8, RSRC1, RSRP1, RTEL1, RTRAF, RWDD2A, SALL2, SAMD12, SAMD4B, SAMM50, SCAP, SCFD1, SCLY, SCMH1, SCN11A, SDAD1, SDCBP, SDCBP2, SDCCAG8, SDHAF2, SDHD, SEC16A, SEC16B, SEC22C, SEC23IP, SEC24A, SEC24C, SEC61A1, SEC61A2, SECISBP2, SEH1L, SELENOM, SENP7, SEPSECS, SERBP1, SERPINA1, SERPINB5, SERPIND1, SERPINE3, SERPINF2, SERPING1, SETD4, SETDB1, SETMAR, SF3A1, SF3B1, SFSWAP, SFXN1, SFXN2, SGCE, SH3BP5L, SH3RF2, SH3YL1, SHC1, SHISA5, SHMT1, SHMT2, SIAH1, SIN3B, SINHCAF, SIRT3, SIRT6, SKA2, SLC10A3, SLC13A5, SLC17A4, SLC22A9, SLC23A1, SLC24A1, SLC25A10, SLC25A23, SLC25A25, SLC25A32, SLC26A1, SLC26A6, SLC29A1, SLC2A11, SLC2A8, SLC30A9, SLC35E4, SLC38A6, SLC38A9, SLC39A13, SLC3A1, SLC3A2, SLC47A1, SLC49A3, SLC5A6, SLC66A2, SLC66A3, SLC67A2, SLC6A12, SLC71A2, SLC75A1, SLC7A9, SLC8B1, SLC9A1, SLMAP, SMAD7, SMARCA2, SMARCC2, SMARCE1, SMIM29, SMN2, SMOX, SMS, SNAP23, SNAPC5, SNX1, SNX10, SNX11, SNX14, SNX18, SNX19, SNX5, SOCS2, SP100, SPAG16, SPATA20, SPATA33, SPOP, SPTBN1, SRI, SRP72, SRPK1, SRPK2, SRRM1, SRSF1, SS18, SSH3, SSR4, SSU72, ST3GAL3, STAG2, STAM, STARD10, STARD3, STARD3NL, STAT2, STAT4, STAU1, STAU2, STK25, STK3, STK40, STT3A, STX16, STXBP2, SUCLA2, SUCLG2, SUGCT, SUGP2, SUMO1, SYNCRIP, SYNE2, SYNE3, SYNGR2, TAB1, TAB3, TAF6, TAF8, TAMM41, TATDN1, TAX1BP1, TBC1D23, TBC1D9B, TBCB, TBX3, TBXAS1, TCAF2, TCEAL4, TCF12, TENT2, TFIP11, THAP4, THAP5, THEMIS2, THUMPD3, THY1, TIGD6, TJP2, TLCD3A, TLN1, TM2D2, TM9SF4, TMBIM1, TMC6, TMEM109, TMEM120B, TMEM127, TMEM165, TMEM167A, TMEM185A, TMEM209, TMEM230, TMEM25, TMEM258, TMEM64, TMPRSS6, TMSB4X, TNFRSF10B, TOP6BL, TOX4, TPD52L1, TPM1, TRA2B, TRAF4, TRAP1, TRIM35, TRIM36, TRIM5, TRIM55, TRIOBP, TRIP12, TRMT11, TSC2, TSC22D3, TSEN15, TSEN2, TSFM, TSLIG3C, TSPAN31, TSPO, TWF1, TWSG1, TXNDC17, TXNL4A, TXNRD1, TYMP, TYROBP, U2SURP, UBE2A, UBE2C, UBE2E2, UBE2F, UBE2I, UBE3B, UBIAD1, UBR4, UBXN11, UBXN2A, UEVLD, UFD1, URI1, USB1, USP48, UTP23, VCF2, VCL, VDAC1, VPS28, VPS35L, VPS37A, WASHC2C, WDR26, YIF1B, YIPF1, YWHAE, ZFTRAF1, ZFYVE26, ZMYM3, ZNF512, ZNF655, ZNG1B, ZNG1F

Column: Table1.XLSX-string_interactions-node2
Caption: Click here for additional data file
Genes (1375): ABCB6, ACAD9, ACADM, ACLY, ACO1, ACO2, ACOT9, ACOX1, ACSF2, ACTR10, ACTR3B, ADD3, ADGRG1, AFDN, AK2, AKT1, ALB, ALDH6A1, ALDH7A1, ALDOC, ALG3, ALKBH4, ALKBH6, ANG, ANKMY1, ANXA1, ANXA2, ANXA7, AP1M1, AP1S2, AP2A1, AP2M1, AP2S1, AP4M1, AP5Z1, API5, APOC1, APOC4, APOO, AQP1, AQP9, ARCN1, AREL1, ARFGAP2, ARFIP2, ARHGDIA, ARHGEF28, ARHGEF7, ARL2, ARRB2, ASB13, ASB8, ASCC1, ASCC2, ASGR1, ASPG, ATF2, ATG16L1, ATG4A, ATG9A, ATP5IF1, ATP5MC3, ATP5MF, ATP5PD, ATP6V0E1, ATP6V1H, ATP7B, ATXN7L1, B4GALT2, BAAT, BABAM1, BCAS3, BCCIP, BCHE, BCS1L, BIRC2, BIRC5, BKGD, BLOC1S6, BLVRB, BMERB1, BMP1, BRD1, BRD9, BSCL2, BTN3A2, C19orf25, C4BPA, C4BPB, C6, CAB39, CAMKK2, CANT1, CAPNS1, CAPZA2, CARM1, CASP10, CASP7, CASP9, CAST, CASZ1, CAV1, CBFB, CBR4, CBX2, CCDC180, CCDC32, CCDC88A, CCL28, CCNC, CCND3, CCNG1, CCNG2, CCNJ, CCNL1, CCNL2, CCNT2, CD300A, CD36, CD3D, CD69, CDC14A, CDC16, CDC27, CDIP1, CDK10, CDK11A, CDK14, CDK4, CDK5RAP1, CDK5RAP3, CDK7, CDK8, CDKN2A, CENPN, CENPP, CEP57, CEP76, CEP95, CERS5, CES1, CES3, CFAP20DC, CFAP36, CFHR2, CFHR3, CFHR4, CFI, CGREF1, CGRRF1, CHCHD10, CHCHD3, CHCHD4, CIAO3, CINP, CISD2, CKAP2, CLDN5, CLEC16A, CLIC5, CLK2, CLMN, CLNK, CLNS1A, CLU, CLUH, CMC2, CMPK1, CNOT2, CNOT8, COA1, COASY, COCH, COMMD4, COMMD9, COMT, COPS3, COPS4, COPS7B, COPS9, COPZ1, COQ6, CORO1A, CORO1B, COX14, COX4I1, COX5A, COX6C, CPNE1, CPSF4, CREB3L4, CRELD1, CREM, CRTC2, CRTC3, CRYZ, CS, CSAD, CSDE1, CSNK1D, CSNK2A1, CTDSP1, CTDSPL2, CTNNBL1, CTNS, CTPS2, CUL1, CUL4A, CX3CL1, CXCL12, CYB5D2, CYBC1, CYLD, CYP2A6, CYP2B6, CYP2C8, CYP3A5, CYRIB, CYTH1, DAB2, DALRD3, DBI, DBNL, DCAF11, DCAF13, DCAF8, DCLK1, DCTD, DCTN1, DCTN3, DCTN4, DCTN5, DCUN1D1, DDB2, DDX11, DDX19A, DDX31, DDX3X, DDX5, DDX52, DECR2, DEK, DENND10, DENND2B, DENND2D, DGUOK, DHODH, DHRS4L2, DHX32, DHX38, DHX8, DIDO1, DIP2A, DISC1, DLD, DLG1, DMD, DMPK, DMTN, DNAI4, DNAJC2, DNAJC7, DNASE1, DNASE1L3, DOK1, DPH2, DPH6, DPM1, DRAM2, DRAP1, DRC4, DRC8, DRC9, DRG2, DST, DTNB, DUSP11, DUSP22, DVL3, DYNC1I1, DYRK1A, DZIP3, EAF1, ECHDC1, ECSIT, EDEM1, EFTUD2, EIF2AK2, EIF4B, EIF4G1, EIF5A, EIF6, EIPR1, ELMOD3, ELN, ELOC, ELP3, EML4, EMP3, ENAH, ENDOV, ENPP2, EPB41L1, EPB41L2, EPC1, EPOR, EPS15L1, ERBB2, ERCC1, ERI2, ERI3, ESAM, ETFBKMT, ETS1, EVA1A, EVA1C, F7, FADS2, FADS3, FAHD1, FAM124B, FAM149A, FAM156B, FAM184A, FAM219B, FAM234A, FAM3A, FAM76B, FASTKD2, FAXDC2, FBXL5, FBXO16, FBXO17, FBXO38, FBXO4, FBXO44, FBXW7, FDXR, FECH, FGA, FGFR4, FGL1, FHL2, FKBP7, FLAD1, FLI1, FLII, FLOT2, FMO3, FMO5, FMR1, FNDC3A, FNTA, FNTB, FOLH1, FOSB, FOXA1, FOXP2, FPGT, FUS, FXR1, FXYD2, FXYD5, FYTTD1, FZD6, G3BP1, G6PD, GABARAP, GABARAPL1, GADD45B, GALK2, GALM, GAPVD1, GAS6, GATAD2A, GATM, GCFC2, GCLC, GDI2, GDPD1, GEMIN2, GGA1, GGA3, GGACT, GGNBP2, GGPS1, GGT1, GHR, GLI3, GLRX, GLT8D1, GLYCTK, GMFG, GMPR2, GNB1, GNB5, GNG7, GOLGA7, GOLGA8J, GORASP1, GORASP2, GPAA1, GPBP1L1, GPNMB, GPR107, GRAMD2B, GRB10, GRB7, GREB1, GRSF1, GSN, GSTM1, GSTO1, GTF2H2C, GTF2I, GTPBP8, GULP1, GUSB, GYPC, H2AJ, H6PD, HAAO, HACL1, HAO2, HARS1, HARS2, HAUS2, HAUS7, HAUS8, HCCS, HDAC11, HDDC3, HDGF, HECTD2, HERC2, HERC4, HERPUD1, HERPUD2, HEXB, HFE, HINT1, HJV, HMGCL, HMGCR, HMGCS1, HNMT, HNRNPA1, HNRNPR, HPD, HPGD, HPS4, HPX, HSCB, HSD17B4, HSD17B6, HSD17B7, HSF1, HSPA9, HSPD1, HTATSF1, HVCN1, HYAL1, HYAL3, HYOU1, ICA1L, ICAM2, ICMT, IDH3B, IFI16, IFITM1, IFT172, IFT43, IFT56, IFT88, IGF2, IGHMBP2, IL1RAP, IL4R, IL7, IMMP1L, IMMT, IMPA2, INPP1, INPP5A, INPPL1, INTS10, INTS14, INTS4, INTS7, IP6K2, IQCK, IQGAP2, IQGAP3, IRF3, IST1, ISYNA1, ITFG1, ITIH2, ITIH4, ITPRID2, JAK3, JRKL, KANK1, KANSL1, KANSL3, KARS1, KAT5, KCNH6, KDM1B, KDM2B, KIAA1217, KIAA1328, KIF12, KIF27, KIF9, KIFC2, KIFC3, KLC2, KLC4, KLHDC4, KLHL12, KLHL7, KMT2E, KMT5C, KRI1, KTN1, KYAT3, KYNU, LAMA5, LAMTOR1, LARGE1, LARP4, LARP7, LATS1, LBR, LDAF1, LDLR, LECT2, LGALS8, LIMA1, LIMS1, LIMS2, LIPT1, LMAN2L, LONP1, LRRC23, LRRC25, LRRC28, LRRC37A, LRRC37A3, LRRFIP1, LRRFIP2, LRTOMT, LSG1, LTBP1, LTO1, LUC7L, LY6E, LY75, LYN, LYRM2, LYRM4, LYRM9, LYSMD1, MACROD2, MACROH2A1, MAD2L1BP, MAEA, MAF1, MAGOHB, MALL, MAP1LC3B, MAP2K6, MAP3K11, MAP3K13, MAP3K4, MAP3K8, MAP4K2, MAP4K3, MAP4K4, MAP7D1, MAPKAP1, MARF1, MARK2, MASP1, MAVS, MBD1, MBNL1, MBP, MCF2L, MCRS1, MCTP2, MDM2, MEAF6, MED15, MED16, MEPCE, MEST, METTL13, METTL23, METTL5, MFN2, MFSD1, MFSD11, MGST1, MICAL2, MICU1, MID1, MIER1, MINDY1, MKNK1, MLH1, MLST8, MOCS2, MOGS, MOK, MON1B, MON2, MORF4L2, MPG, MPP1, MPRIP, MPST, MPV17, MRAS, MRE11, MRM2, MRPL11, MRPL42, MRPL48, MRPL50, MRPL52, MRPS22, MRPS24, MRPS27, MRPS28, MSI2, MSTO1, MT1A, MT1E, MTF2, MTFP1, MTG2, MTIF2, MTMR1, MTMR14, MTUS1, MVB12A, MVK, MXRA7, MYEF2, MYH9, MYO15A, MYO1B, MYOF, NAA50, NAA60, NABP1, NACA, NADK, NAE1, NAGA, NAGPA, NARF, NAT9, NCAPG2, NCK1, NDRG1, NDRG3, NDUFAF3, NDUFAF7, NDUFB5, NDUFB8, NDUFS1, NDUFV1, NECTIN1, NEDD1, NEDD4L, NEDD9, NEK10, NEK4, NEO1, NF2, NFASC, NFATC2IP, NFATC4, NFIA, NFIX, NFKB1, NHSL1, NIF3L1, NIN, NIPA2, NIT1, NKIRAS2, NME4, NME6, NMNAT3, NNT, NOB1, NOL3, NOL6, NOP16, NOP2, NOSIP, NOXA1, NPEPPS, NPIPB3, NPIPB4, NPL, NPRL2, NR1H2, NR1H3, NR1H4, NR2C1, NR2C2AP, NR3C1, NREP, NRP1, NSMCE4A, NSRP1, NT5E, NTMT1, NUBP2, NUDT12, NUDT14, NUDT6, NUMB, NUP107, NUP35, NUP43, NUP54, NUP85, NUSAP1, OAS2, OASL, OBSL1, OCIAD1, ODC1, OGDH, ORC4, OSBPL1A, OTUD4, OVGP1, OXNAD1, P4HA1, PAAF1, PABPC1, PABPC1L, PACS2, PACSIN3, PAF1, PAM, PAM16, PAOX, PAPOLA, PARP2, PARP3, PBX3, PCBP2, PCDH1, PCID2, PCM1, PCNP, PCSK6, PDCD6, PDE12, PDE1C, PDHA1, PDK1, PDK3, PDLIM2, PDPK1, PDXDC1, PDXK, PDXP, PDZK1, PEAK1, PEDS1, PEPD, PEX1, PEX11B, PFDN1, PFDN5, PGAM5, PGAP2, PGM2, PGPEP1, PHACTR1, PHETA1, PHGDH, PHKG2, PHLDB2, PHYH, PI4KA, PICALM, PIDD1, PIEZO2, PIGA, PIGL, PIGO, PIGP, PIGU, PIK3R1, PIP4K2C, PITPNB, PITPNC1, PITRM1, PIWIL4, PKM, PKP4, PLA1A, PLA2G15, PLA2G2A, PLCD4, PLCH2, PLD3, PLEKHM1, PLEKHO1, PLGLB1, PLRG1, PLS3, PLXNA4, PLXNB2, PMFBP1, PML, PNKD, PNPO, PNRC1, POFUT2, POGZ, POLE2, POLH, POLL, POLR1B, POLR1C, POLR2D, POLR2E, POLR2H, POLR2M, POR, PPA2, PPARG, PPFIBP1, PPIA, PPIL3, PPIL4, PPOX, PPP2R5C, PPP2R5D, PPP4R1, PPP4R3B, PPP6R2, PPP6R3, PRDX5, PREB, PRICKLE4, PRKAA1, PRKAG1, PRKAR1A, PRKCE, PRKD2, PRMT3, PRMT5, PRMT7, PRNP, PROZ, PRR11, PRRC2B, PRSS23, PSEN1, PSEN2, PSIP1, PSMB5, PSMG4, PTAR1, PTBP1, PTGER3, PTGES2, PTGR2, PTMA, PTPA, PTPN2, PTPRA, PTS, PUDP, PUS1, PUS10, PXMP2, PXN, PYGL, PYROXD1, QKI, QTRT1, RAB11FIP1, RAB29, RAB34, RAB35, RAB3GAP1, RAB40B, RAB8A, RAD17, RAD51C, RAD9A, RAD9B, RALGDS, RALGPS1, RAMP1, RANBP1, RANBP10, RANBP3, RAP1A, RAP1B, RAP1GAP, RAPGEF5, RARS1, RB1CC1, RBKS, RBM14, RBM15, RBM25, RBM26, RBM38, RBM4, RBM42, RBM47, RBM5, RBMS1, RBPMS, RCE1, RCHY1, RCOR3, REEP5, RENBP, REPIN1, REPS1, RETREG3, RFX5, RFX7, RGS1, RGS12, RGS19, RGS5, RHBDL2, RHOA, RHPN2, RIC8A, RIC8B, RNASET2, RNF111, RNF14, RNF166, RNF167, RNF19A, RNF19B, RNF216, RNF4, RNF41, RNF43, RNF7, RNGTT, RNMT, RNPS1, RPL13, RPL21, RPL24, RPL31, RPL34, RPL8, RPLP0, RPS15A, RPS16, RPS20, RPS26, RPS3, RPS6KA3, RPS9, RRAS2, RRP8, RSRC1, RSRP1, RTEL1, RTRAF, RWDD2A, RWDD4, S100A13, S1PR3, SALL2, SAMD4B, SAMM50, SCAP, SCFD1, SCHIP1, SCLY, SCMH1, SCN11A, SDAD1, SDCBP, SDCBP2, SDCCAG8, SDHAF2, SDHD, SDR39U1, SEC14L2, SEC16A, SEC16B, SEC22C, SEC23IP, SEC24A, SEC24C, SEC61A1, SEC61A2, SECISBP2, SEH1L, SELENOM, SENP7, SEPSECS, SERBP1, SERINC5, SERPINA1, SERPINB5, SERPIND1, SERPINE3, SERPINF2, SERPING1, SETD4, SETD9, SETDB1, SETMAR, SF3A1, SF3B1, SFSWAP, SFXN1, SFXN2, SGCE, SH2D4A, SH3BP5L, SH3RF2, SH3YL1, SHC1, SHF, SHISA5, SHMT1, SHMT2, SHPK, SIAH1, SIN3B, SINHCAF, SIPA1L1, SIRT3, SIRT6, SIX5, SKA2, SLC10A3, SLC13A5, SLC17A4, SLC17A5, SLC23A1, SLC24A1, SLC25A10, SLC25A17, SLC25A23, SLC25A25, SLC25A32, SLC25A46, SLC26A1, SLC26A6, SLC27A1, SLC29A1, SLC2A11, SLC2A8, SLC30A9, SLC35E4, SLC38A6, SLC38A9, SLC39A13, SLC39A14, SLC3A1, SLC3A2, SLC47A1, SLC49A3, SLC5A6, SLC66A2, SLC66A3, SLC67A2, SLC6A12, SLC75A1, SLC7A9, SLC8B1, SLC9A1, SLCO1B3, SLCO2B1, SLMAP, SMAD7, SMAP1, SMARCA2, SMARCC2, SMARCE1, SMN2, SMOX, SMS, SNAP23, SNAPC5, SNTB1, SNX1, SNX10, SNX11, SNX14, SNX18, SNX19, SNX5, SOCS2, SOX7, SP100, SPAG16, SPATA20, SPATA33, SPIRE2, SPOP, SPTBN1, SRI, SRP72, SRPK1, SRPK2, SRRM1, SRSF1, SS18, SS18L1, SSH3, SSR4, SSU72, ST3GAL1, ST3GAL3, ST3GAL5, ST7, STAG2, STAM, STARD10, STARD3, STARD3NL, STAT2, STAT4, STAU1, STAU2, STIMATE, STK25, STK3, STK40, STRN3, STT3A, STX16, STXBP2, STYXL1, SUCLA2, SUCLG2, SUFU, SUGCT, SUGP2, SULT1A2, SUMO1, SVBP, SWAP70, SYNCRIP, SYNE2, SYNE3, SYNGR1, SYNGR2, TAB1, TAB3, TAF1C, TAF6, TAF8, TAMM41, TANK, TATDN1, TAX1BP1, TBC1D23, TBC1D9B, TBCB, TBX3, TBXAS1, TCAIM, TCF12, TDRKH, TENT2, TESC, TESK2, TFIP11, TGIF1, THAP4, THAP8, THEM4, THEMIS2, THUMPD3, THY1, TIMMDC1, TJAP1, TJP2, TLCD3A, TLK2, TLN1, TM2D2, TM7SF2, TM9SF4, TMA16, TMBIM1, TMC6, TMCO4, TMED2, TMEM109, TMEM120B, TMEM127, TMEM161B, TMEM165, TMEM167A, TMEM168, TMEM185A, TMEM209, TMEM230, TMEM25, TMEM258, TMEM52, TMEM64, TMEM68, TMEM87A, TMPRSS6, TMSB4X, TMUB2, TMX2, TNFRSF10B, TNIP1, TNRC6B, TOP3B, TOR1AIP2, TOX4, TPD52L1, TPGS2, TPM1, TPT1, TRA2B, TRAF4, TRAP1, TRIM14, TRIM35, TRIM36, TRIM5, TRIM55, TRIM73, TRIO, TRIOBP, TRIP10, TRIP12, TRMT11, TRNT1, TSC2, TSC22D3, TSEN15, TSEN2, TSEN54, TSFM, TSGA10, TSLIG3C, TSPAN31, TSPAN8, TSPO, TTC3, TUBB6, TUBD1, TUT7, TWF1, TWSG1, TXLNA, TXNDC15, TXNDC17, TXNL4A, TXNRD1, TYMP, TYROBP, U2SURP, UBE2A, UBE2C, UBE2E2, UBE2F, UBE2I, UBE3B, UBIAD1, UBR4, UBXN11, UBXN2A, UEVLD, UFD1, UGP2, UHRF2, UNC13D, UNC45A, URI1, USB1, USP19, USP35, USP37, USP47, USP48, UTP23, UXS1, VAV2, VCL, VDAC1, VEGFA, VEZT, VPS13C, VPS28, VPS37A, VPS51, VRK3, WAC, WASHC2C, WDR26, WDR37, WDR6, WDR83, WEE1, WNK1, WRAP53, WSB2, XAF1, XRCC1, XRRA1, YAF2, YBEY, YIF1B, YIPF1, YIPF5, YLPM1, YPEL3, YTHDF2, YWHAE, YWHAZ, YY1AP1, ZBTB7B, ZC3HAV1, ZCCHC10, ZCCHC17, ZDHHC16, ZDHHC4, ZDHHC7, ZFYVE1, ZFYVE26, ZFYVE27, ZKSCAN7, ZMYM3, ZMYM5, ZMYND8, ZNF195, ZNF205, ZNF207, ZNF226, ZNF280D, ZNF331, ZNF384, ZNF451, ZNF512, ZNF530, ZNF606, ZNF616, ZNF630, ZNF638, ZNF655, ZNF706, ZNF724, ZNF771, ZNF821, ZNF846, ZNG1F, ZRANB2, ZRSR2

Column: fphar-13-939912.nxml--Gene
Caption: were selected to establish the relapse predictive signature, and 16 AS events were included (**Table 2**)  Information of ASs included in the signatureACBD4ACOT9ACYP2ANXA1AP1S2ATP8B3COMTEPS15L1FAM3ALETMD1OGFOD3PLCH2RNASEH2CSCN11ASH2D4ASMS
Genes (16): ACBD4, ACOT9, ACYP2, ANXA1, AP1S2, ATP8B3, COMT, EPS15L1, FAM3A, LETMD1, OGFOD3, PLCH2, RNASEH2C, SCN11A, SH2D4A, SMS
